Paper: PMC6744990
Gene lists read by software from the paper's tables and supplementary files (Rummagene). Names were converted to human gene symbols, whatever the organism studied; row order is not kept.

Column: v1.xml-Table_1-Gene_names
Genes (5): CWF19L2, PGM2L1, SHC1, STAT3, WASL
